Paper: PMC6232171
Source: Rummagene, which extracts columns of genes from supplementary tables. Genes are given as human symbols even where the study used another organism, and not in the table's order.

Column: 41467_2018_6925_MOESM7_ESM.xlsx-Suppl_Data_4-Unnamed_3
Caption: Constitutive inactivation of repair pathway components is infrequent in human brain tumors. We identified **4**  Supplementary Data 4
Genes (15): ATM MSH6 BRIP1 PMS2 PALB2 ERCC4 NBN XPA TP53 WRN BRCA2 CHEK2 FANCC FANCA BLM
